Paper: PMC11684322
Gene lists read by software from the paper's tables and supplementary files (Rummagene). Names were converted to human gene symbols, whatever the organism studied; row order is not kept.

Column: 40168_2024_1995_MOESM1_ESM.docx-0-Protein_name; 40168_2024_1995_MOESM3_ESM.docx-0-Protein_name
Genes (47): ADH1A AHCYL2 ALDH1A2 APCS ASAH1 BDH1 CALD1 CDK4 CTNNBL1 CWH43 DAG1 DNAJB1 ENO2 GCG HSD11B1 ILF2 INSL5 LGALS4 LUM MON2 MYH11 NCBP1 NXN OCIAD2 PCOLCE PPID PRDX6 PRPSAP1 PRUNE1 PSAP PSME4 RPL24 RRAGD RUFY3 S100A4 SEPHS1 SLC26A2 SNRPN ST6GALNAC6 STAT6 TCEA1 TEP1 TGM4 THBS1 TIGAR TUBGCP2 WWP2
